Source: Rummagene, which extracts columns of genes from supplementary tables. Genes are given as human symbols even where the study used another organism, and not in the table's order.

Genes (24): A2M, APCS, CFD, CKM, FETUB, FGB, FGG, GPLD1, GSN, HPR, HSPA5, HSPA6, IGF1, IGFALS, LDHB, LUM, MYOM3, PI16, PKM, SERPINA7, SHBG, SPP2, TNXB, VCAM1
Column: 13395_2025_Article_385.nxml-Table_2-Genename

Genes (9): APCS, C3, C4BPB, CFI, CLEC3B, GSN, HPX, PGLYRP2, TNXB
Column: 13395_2025_Article_385.nxml-Table_3-Gene_name

Genes (27): A2M, APCS, C4BPB, C5, CFD, CKM, CPB2, FCGBP, FETUB, FGB, FGG, GPLD1, GSN, HGFAC, HPR, HSPA5, HSPA6, KRT9, LDHB, LUM, MYOM3, PCYOX1, PI16, PKM, SERPINA3, SERPINA7, TNXB
Column: 13395_2025_385_MOESM1_ESM.pdf-1-Gene_name

Genes (10): ACTA1, CFP, CKM, F11, FCGBP, GPLD1, HPR, IGFALS, LDHB, MYOM3
Column: 13395_2025_385_MOESM1_ESM.pdf-3-Gene

Paper: PMC12144774
